Paper: PMC7123483
Source: Rummagene, which extracts columns of genes from supplementary tables. Genes are given as human symbols even where the study used another organism, and not in the table's order.

Column: 978-3-319-07761-1_Chapter_8.nxml--Human_gene_name
Caption: are seven subfamilies of Arf GEFs in eukaryotic cells (Cox et al. 2004) (Table **8.2**)  Arf guanine nucleotide exchange factorsGBF1ARFGEF1ARFGEF2PSD1PSD4PSD2PSD3IQSEC1IQSEC2IQSEC3PSCD1PSCD2PSCD3PSCD4FBXO8
Genes (15): ARFGEF1, ARFGEF2, CYTH1, CYTH2, CYTH3, CYTH4, FBXO8, GBF1, IQSEC1, IQSEC2, IQSEC3, PSD, PSD2, PSD3, PSD4
